Gene lists read by software from the paper's tables and supplementary files (Rummagene). Names were converted to human gene symbols, whatever the organism studied; row order is not kept.

Genes (147): CAST, GSN, HSPA1L, ITIH4, FLNA, RTN3, MAP4, TNS1, ZC3H14, HBS1L, TPM2, YWHAH, SORBS1, TACC2, EIF4G3, TPM4, TPM3, MCCC1, MT1X, OGDH, TUT1, HMGA1, DFFA, CLINT1, FN1, NUCLEOLIN, ANXA6, HNRNPU, GANAB, AZGP1, FCN3, PTBP1, FETUB, AGA, TPM1, KHK, HUWE1, HNRNPAB, LDB3, KNG1, GAPDH, RBM6, APOA1, RTN4, STRN3, MAPT, PDLIM5, ATP6V1G2, NEBL, VDAC3, PSMD4, AIMP2, LMO7, IKBIP, PCBP2, HNRNPA3, PALLD, CDKN2A, COL6A3, AP2A2, POSTN, ACTN1, IMMT, SON, CUX1, C4BPB, CPT1B, DDX17, PGAM5, SF1, TMPO, OBSCN, LMNA, HNRNPC, PKM, HSPB7, EEF1D, MYH9, MYH11, TOR1AIP1, DDX54, CC2D1A, TTR, COL5A1, EPB41, CALU, NDUFV3, SERBP1, CFAP44, SORBS2, PRC1, MAPK14, HNRNPD, ZNF462, SPP1, FBLN1, MASP1, CHTF8, UBAP2L, HCFC1, HNRNPH3, HNRNPR, DYSF, ILF3, RAD23B, TTN, SLC19A1, MACF1, PRAP1, TRIP12, ITIH2, SPTAN1, CP, PUF60, RO60, UMOD, BIRC5, UXS1, SLC25A3, ELN, DPYSL2, MPRIP, HLA-C, NECTIN2, LIMA1, NOLC1, P4HA1, RBM26, CFI, RTCB, CPVL, SYNPO2, CALD1, PEA15, CD46, TREML1, METAP2, YBX3, ALB, PPM1B, CNBP, PGM5, SPTBN1, HNRNPK, MYL6, PNKD, PRSS1
Column: supp_mss100_MSS100_EzkurdiaMBE_11_0910AI_Detected_set.txt--Gene
Caption: Supplementary Data

Genes (147): TTR, TRIP12, YBX3, TMPO, ATP6V1G2, OBSCN, CALU, HNRNPH3, APOA1, TUT1, RTCB, LDB3, CNBP, KHK, TACC2, MYH9, EPB41, CFI, FCN3, HLA-C, RO60, UMOD, CHTF8, STRN3, CFAP44, C4BPB, TPM3, IMMT, SF1, PNKD, TPM4, DDX54, TPM2, SYNPO2, RBM26, ANXA6, EEF1D, RBM6, ILF3, FETUB, PALLD, MCCC1, CD46, NUCLEOLIN, MASP1, SPTAN1, P4HA1, PGM5, CLINT1, COL5A1, CDKN2A, PEA15, UBAP2L, DPYSL2, SPP1, POSTN, SON, RTN4, TNS1, RAD23B, PSMD4, PXMP2, HNRNPC, DDX17, CALD1, LMO7, LMNA, PCBP2, BIRC5, NEBL, MT1X, MPRIP, AGA, HNRNPU, PRSS1, ELN, OGDH, FBLN1, CPVL, SLC19A1, HMGA1, FN1, DFFA, HBS1L, ZC3H14, MTCL1, NOLC1, RTN3, MYH11, MACF1, MAPT, NECTIN2, GSN, METAP2, YWHAH, HNRNPR, MAP4, PKM, PDLIM5, ITIH4, TTN, VDAC3, GAPDH, IKBIP, FLNA, AIMP2, NDUFV3, LIMA1, COL6A3, ACTN1, HNRNPAB, DYSF, AZGP1, ZNF462, HSPA1L, CP, TOR1AIP1, HNRNPK, TPM1, SLC25A3, SORBS2, CPT1B, HCFC1, HNRNPD, CAST, SERBP1, PRC1, AP2A2, HNRNPA3, PUF60, SORBS1, PPM1B, HUWE1, MAPK14, CC2D1A, TREML1, EIF4G3, GANAB, PTBP1, ITIH2, PRAP1, SPTBN1, UXS1, KNG1, MYL6, ALB, HSPB7
Column: supp_mss100_MSS100_EzkurdiaMBE_11_0910AI_Detected_set.txt--ENSEMBL
Caption: Supplementary Data

Paper: PMC3424414
